Paper: PMC9428411
Gene lists read by software from the paper's tables and supplementary files (Rummagene). Names were converted to human gene symbols, whatever the organism studied; row order is not kept.

Column: Table_5.XLSX-shared_tfs-Supplementary_Table_5_Shared_top_TFs_between_male-_and_female-biased_regulation_modules_and_their_membership_in_CEMiTool_co-expression_modules
Caption: have a high score of differential modularity in both female- and male-baseline differential networks (**Supplementary Table S5**)  Shared top TFs between male- and female-biased regulation modules and their membership in CEMiTool co-expression modules  Click here for additional data file
Genes (16): ATF1, ATF2, ATF7, CREB1, CREB3, CREB5, CREM, ELF4, ELK1, ELK4, ERF, ERG, ETV1, ETV2, ETV3, GABPA

Column: fnhum-16-955607.nxml--Unnamed_0
Caption: The male-baseline differential network contained 50 top TFs (**Table 2**)  Female-biased TFs with the highest scores of differential modularityGSCDMBX1PITX3GSC2PITX1CRXATF7CREB3DPRXCREB1ATF2CREB5BHLHE23BHLHA15OLIG1OLIG2OLIG3CREMATF1E4F1NEUROD2BHLHE22NEUROG1NEUROG2BATF3ETV1ETV3ENSG00000235187ELK1TCF23ERFGABPATWIST2ERGELK4MNTJUNMLXIPELF4ID2OTX1NPAS2MXI1MYCL1MYCNETV2ELF1MYCHEY1BHLHE40
Genes (49): ATF1, ATF2, ATF7, BATF3, BHLHA15, BHLHE22, BHLHE23, BHLHE40, CREB1, CREB3, CREB5, CREM, CRX, DMBX1, DPRX, E4F1, ELF1, ELF4, ELK1, ELK4, ERF, ERG, ETV1, ETV2, ETV3, GABPA, GSC, GSC2, HEY1, ID2, JUN, MLXIP, MNT, MXI1, MYC, MYCL, MYCN, NEUROD2, NEUROG1, NEUROG2, NPAS2, OLIG1, OLIG2, OLIG3, OTX1, PITX1, PITX3, TCF23, TWIST2

Column: Table_4.XLSX-top_tfs_genes_female-Supplementary_Table_4_Female-biased_TFs_and_genes_with_the_highest_contribution_to_differential_modularity
Caption: network contained 50 top TFs (Table 2) and 129 genes classified as female-biased (see **Supplementary Table S4**)  Female-biased TFs and genes with the highest contribution to differential modularity  Click here for additional data file
Genes (118): ASAP1, ATF1, ATF2, ATF7, BATF3, BDKRB1, BHLHA15, BHLHE22, BHLHE23, BHLHE40, C3orf62, C8orf34, CA5A, CEP290, CFAP53, CLIC6, CNDP1, CPS1, CREB1, CREB3, CREB5, CREM, CROT, CRX, DMBX1, DNAH11, DPRX, E4F1, ELF1, ELF4, ELK1, ELK4, EMSY, ENPP3, EPN2, ERF, ERG, ETV1, ETV2, ETV3, FGFR1OP2, GABPA, GCNT4, GDNF, GNAL, GSC, GSC2, HEY1, HYPK, ID2, IFI44, IFT20, INSL4, IQCF1, JUN, KERA, KIAA1143, LRRTM2, LRTM1, MDH1B, MLF1, MLXIP, MNT, MOAP1, MRM3, MRPL22, MRPL50, MXI1, MYC, MYCL, MYCN, NANOG, NDC80, NEUROD2, NEUROD6, NEUROG1, NEUROG2, NLRP8, NOC4L, NPAS2, NTN4, NUDT6, NUP133, OLIG1, OLIG2, OLIG3, OSR1, OTX1, PCP4, PITX1, PITX3, PPM1N, PREPL, PSMD13, RABGGTB, RBM18, RNF207, SAMD15, SLC10A2, SPECC1L, ST13, SULT1B1, TARM1, TAS2R4, TCF23, TMEM50B, TMEM88, TRAPPC2B, TSC22D2, TUBB8, TUSC1, TWIST2, UBE2D4, UBQLN3, UGT2B4, USP42, YIPF5, ZNF266
